Gene lists read by software from the paper's tables and supplementary files (Rummagene). Names were converted to human gene symbols, whatever the organism studied; row order is not kept.

Genes (123): STAG1, SMYD2, CNTNAP5, DNAJC5G, PLAGL2, NSMAF, PRRC2A, COL5A1, IMPDH2, CA11, SLC30A3, TANGO6, TEF, COP1, INTS8, SCUBE2, SLC44A4, IST1, B3GLCT, GCKR, ZNF594, GGT1, RPRD1A, SPATA31H1, ATRAID, SKIC2, ITPKB, FAM120A, UBXN2B, TMEM161B, DCC, MICB, LTAP1, PCLO, PWWP2A, RABGAP1, MEIS1, HOXB5, SHISA6, HOXB9, NUP210L, PDZRN4, CAD, HOXB6, IER5L, FAM120AOS, EHMT2, MEIOC, NRIP3, AP1G1, P2RY14, TRIM54, CHRNA6, RAB13, CCDC43, TRIT1, APPL2, CYP7A1, PPP2R3A, POFUT1, CDK5RAP3, DLG1, C2, GLRB, HLA-A, LRP8, HOXB3, NCAM1, PDIA4, NSUN2, LRRC75B, DDX39B, KCNV2, LRP1B, BAG6, RANGAP1, ETV5, SACK1E, CZIB, MACF1, CCNE2, ZNF821, P2RY12, SDCBP, IL20RB, WNT7A, ZNF143, FKBPL, EWSR1, NDUFAF6, FOXP2, AIF1, ATXN1L, LRFN2, SIM1, CREB3L4, MAGOH, SNRPD3, SGIP1, ZC3H7B, IL13, MYCL, SKP2, PABPC4, NPM1, SLC5A6, PPFIA2, DBF4B, CADM2, WHAMM, SF3B2, HOXB7, PHF2, SNX17, AKAP10, CPT2, DOCK9, IFI16, GTF3C2, MCCD1, MPV17, MED12L, BMP8A
Column: Table1.xlsx-Supplementary_Table_S5-Supplementary_Table_S5_The_annotation_in_fuma_bassed_on_the_result_of_MAGMA; Table1.xlsx-Supplementary_Table_S5-Unnamed_9

Genes (12): BAG6, TANK, CZIB, MSH5, ATRAID, MELTF, HLA-DRB1, HLA-C, CADM2, PRRC2A, APPL2, AKAP10
Column: Table1.xlsx-Supplementary_Table_S7-Supplementary_Table_S7_SMR_analysis_from_eQTL_to_MTAG-IBS_FDR_0_05_and_p_HEIDI_0_01; Table1.xlsx-Supplementary_Table_S7-Unnamed_2

Genes (231): CD34, PCDH8, CTHRC1, NXPH2, TEAD3, UGT1A1, CHMP1A, CELA3A, LRRTM4, SLITRK6, HSPA1B, GHDC, CADM3, GCKR, LYZ, MICB, C1QTNF1, DEFB136, TXNL4B, VARS1, PLA2G2A, FAXDC2, PCDHB1, CST1, MLN, PLCG1, CASP10, DKK2, CA11, MFGE8, EFNA5, IER3, MPIG6B, DTX3, CLCA1, CEACAM7, IMPA1, UBE2V2, C11orf68, VRK1, SLIT2, AKR7A3, CA3, ELANE, LRP8, SCUBE3, NMT1, PATE4, XCL1, HDGF, AP2A2, ALCAM, NRIP3, DDX39B, DAG1, VAT1, PCSK2, FBP2, NFE2L1, PNPO, DNER, PC, CD109, KLRC1, CRTAM, CFD, BAG3, MST1R, IFI16, NGRN, ELMO1, NT5E, AHSP, AGR2, ACHE, THSD1, SVEP1, SSR1, BTN2A1, TDO2, OVCA2, EPB41L1, NOMO1, NUDT3, CNTN4, IFNA10, TMEM106A, LEAP2, CD79B, RSPO1, PSIP1, PGLYRP3, HP, BCHE, G3BP1, ST13, TANK, PKDCC, DHX58, B3GLCT, FCGR3A, SPON1, NQO1, PRKCQ, NCK1, CD47, CEACAM5, CHEK2, ERCC1, CGREF1, PTK6, TRABD2A, RARRES2, ADAM9, ADH7, GHR, CELA3B, PAM, FURIN, LHPP, C1QC, HDGFL1, CHAD, CR2, STAT3, ULBP3, BTN3A2, GDF9, PRSS57, SH3GLB2, ST6GALNAC5, RBM23, BTN3A1, RGS19, H1-10, BET1L, SH3BP2, SDC1, LYPD3, FSTL3, CBX7, NEURL1, DLL1, CARD19, TGM4, YEATS4, LTAP1, ZP4, C1orf226, PVR, ISLR2, CLIC1, EPHB4, CRAT, NPPC, SCIMP, QPCT, RPLP2, XPNPEP1, LY6G6C, CRK, POR, HEXIM1, CALCOCO2, ANXA3, CBX1, C3orf18, ANGPTL3, OTOR, GDNF, CSNK2B, WNT11, SPINT1, GPN1, IRF6, CREB3L4, PPP1R9B, TK2, LTBP2, PPT1, CHEK1, KPNB1, PPID, MCCD1, PRKAR1B, NCAM1, HNF4A, DYNLRB1, RAB5A, DYNLL1, HSPA1A, KAT2A, CA2, SFTA2, BTN3A3, HSPA1L, BRD2, PTRH2, OOSP2, CDK2AP1, FIBP, ISOC1, TNKS, CYGB, HEXIM2, FCGR1A, POSTN, S100A16, PCYOX1, ESAM, UCK2, TNFSF15, NBR1, DPEP1, ANXA2, LST1, RBP7, ZNF23, PTS, TACSTD2, S100A14, BECN1, ROBO2, EIF4G2, MSRA, MAPRE2, LGALS3BP, CST2, PAIP1, GSTO1, IFNA14
Column: Table1.xlsx-Supplementary_Table_S9-Unnamed_3

Paper: PMC11604633
